Paper: PMC10029049
Gene lists read by software from the paper's tables and supplementary files (Rummagene). Names were converted to human gene symbols, whatever the organism studied; row order is not kept.

Column: media-4.xls-Table_S3_CRISPR_colony-Gene
Caption: mRNA was lower in SUPT5H-edited cells than in the control cells (Figure 2E, S2C-D, **Table S3**)  Table S3. CRISPR colony gRNA editing and Nanostring data. Genome-edited genotype obtained by CRISPR amplicon sequencing and Nanostring direct mRNA measurements normalized to the control probe for edited erythroid colonies
Genes (10): ALAS2, CCND3, CLTC, HBB, HBD, HBE1, HBZ, SCN2A, SLC4A1, TUBB

Column: media-12.xls-Table_S11_Nanostrings_probes-Gene_targeted
Caption: RNA purifying kit (Zymo) and probes were designed by Nanostring (Key Resources Table and **Table S11**)  Table S11. Nanostring direct mRNA detection probes. Primer sequences used for Nanostring probes to directly detect mRNA levels
Genes (9): ALAS2, CCND3, CLTC, HBB, HBD, HBE1, HBZ, SLC4A1, TUBB
